Source: Rummagene, which extracts columns of genes from supplementary tables. Genes are given as human symbols even where the study used another organism, and not in the table's order.

Genes (36): ACE2, CASP3, CASP7, CASP8, CCL3, CCL7, CSF3, F10, F11, F12, F13A1, F3, F5, F7, F8, F9, FADD, GSDME, IFNG, IL10, IL15, IL17A, IL18, IL1A, IL2, IL33, IL6, IL6R, IL7, IL9, IRF1, MLKL, NOS2, RIPK1, STAT1, TLR4
Column: 12015_2021_10122_MOESM6_ESM.docx-0-Gene_Symbol
Caption: content from MSC-derived microvesicles in the GSE12243 dataset. In this dataset, three different quantities (0.2**5**)  (DOCX 55 kb)

Paper: PMC7842178
